Gene lists read by software from the paper's tables and supplementary files (Rummagene). Names were converted to human gene symbols, whatever the organism studied; row order is not kept.

Genes (2451): STARD3, MYOC, ANAPC11, FOLR1, GABBR1, WNT3A, CHRNA2, C2CD5, KRTAP9-6, MAML2, SNAI2, SMYD3, TGFB1, DHH, LGR4, GHR, PTPN6, MCUB, MPC2, E2F1, SUSD4, PRPF40B, TADA2A, UNC13C, NDEL1, HACL1, CD59, ITGB5, PRMT2, RAD23B, CCL15, SMYD1, NSD3, LPCAT2, HTR3A, H2BC18, UGT1A3, VPS52, TRMT10A, MKKS, PRKCI, CRTAM, ABHD5, AGXT, GOLGA2, GBP1, NDUFV3, PDE6A, ARAP1, MTREX, SFRP2, HOXC11, GPR52, C5, PRIM1, CYP2U1, SLC2A1, MAF, ERCC1, C9, PTPN11, GOT1, KBTBD8, ACP5, VAMP4, MAD2L2, SYNGAP1, PCGF2, MMUT, TRMT9B, HTR2C, SCAP, ATP11C, FGF1, HLA-G, RAPGEF6, SNRPD1, MAFG, ZIC2, EDC3, CYP1B1, RAB7B, IL33, CREB1, SLC17A1, XAB2, OR5B2, OR8B3, RDH11, RNF169, PRKCD, HNF4A, PCNT, EXTL1, PRNP, SPTBN5, PCOLCE2, RSPO3, SPTBN2, IFI16, PRKCQ, RGS4, KRTAP9-8, CPZ, PCK2, SMAD3, WASF3, DAGLB, EIF2A, CHRNB2, VNN1, LIPI, UBE2B, PHLPP2, PIGK, RHOF, FOXM1, BHMT, IL4, SNRPF, SYT1, PSME2, CHMP2B, KAT2A, STX6, CARS1, HRH2, DRD2, RELN, PARN, TOP3A, GNB1, SLC35D1, STOX1, STXBP4, FGF18, TMIGD2, SMAD2, KL, APOD, NPPC, MTMR8, NUP133, GABARAPL2, RPL26, DMXL2, PHB2, PCDHB1, KIF3B, PEX19, BIRC2, SLC4A7, KAT2B, CFL2, TAC1, ITGAE, TPCN2, DAXX, RPL12, TRIM28, MUL1, KLF4, WNT10A, HBB, NFAT5, PHACTR4, STAR, STAT5B, PKNOX1, FBXO25, KCNJ16, IDO1, PLXNC1, MGST2, MMP9, IFT140, CCL26, ENPP1, THBS4, NDE1, CRYM, CFTR, APOA1, SMC2, PIN1, CCL5, ATP2B3, ALDH3A1, PBX1, SMO, CPA4, PRMT5, EZR, KCNT1, SLC11A1, PAX7, GGA3, PLAU, UBA6, SFRP1, CDK7, PPM1B, F3, DGKZ, PSMC6, KCNS3, KCNA1, CD207, ADAM17, FOXO3, AICDA, CTNNB1, P2RY1, SOAT2, ITGAV, MMP19, LRWD1, SYMPK, PDHB, RXRA, IL1RAP, TNFRSF13C, RPL41, FLAD1, COX6C, RAPGEF4, HYAL2, PDE7B, MSTN, COX4I1, DYNC1H1, RAB3B, TLR7, ATP1A3, CTR9, UBB, AKAP9, CD14, ASTN1, ELOVL4, HPRT1, FAP, CEP192, BAK1, LNPK, MIS18A, MYO7A, OLIG2, CTLA4, VPS11, TNFRSF1A, TMC2, MYH11, GDF2, ATP6V0D1, SMC1B, RNGTT, GNAT2, GRAP2, CYP3A43, IL12B, RNF13, KCNQ1, ARHGEF12, PLPP2, SEC24B, PRKCH, AMOT, COPB2, LEO1, COPS5, HOXA7, SRPK1, MOCS2, SMARCA5, MBP, UBAP2L, OXT, KCNK3, COX5A, STAT1, DBI, FOXN1, ARHGDIB, LRRC4B, WRAP53, CYP2C19, SPINT4, RNF126, PRKN, PFN1, HDAC9, SHMT1, CCN1, KIFC1, DLC1, FLT3LG, MEN1, DNMT3A, D2HGDH, PLK1, PAG1, RC3H1, SNCB, KCNJ8, GPS2, CALM2, FOXD1, OR52R1, CRB2, SEMA3F, EXTL2, NOTCH1, IL18, CCNT2, RPL32, STAG2, HMGCL, TAF7, IVL, KISS1R, IMPDH2, FGFR1, PSMG2, MYCN, B2M, PAX6, ACOT12, CETP, SLITRK6, IQGAP1, PCBP4, MYOCD, NACC2, GIP, SIRT2, CDK1, ETV4, THRA, ADRA1A, SCUBE1, OPLAH, RIPOR2, ABCG1, PSMB5, CD226, ITGB1BP1, ZNF420, ACP3, HDAC5, FGD5, UBE2U, DNPH1, LEP, PAK3, LCE1D, THOC1, GNPAT, TSPAN12, NPEPL1, RPL22L1, FOS, SLC25A16, MTA1, ATP6AP2, PLEK, VWC2, ZNF639, POSTN, CCL2, GAPDH, KPNB1, ACADL, RBM4, APOB, GAA, POLG2, ADGRG1, CD3G, GPC1, FBXW7, AMFR, GALNT12, CHRM5, PLA2G6, ARL13B, BMP4, BCL3, EHD1, ADAMTS1, DDX17, THBS1, BCL2L1, SMARCD3, LSM14A, KDM3A, NDUFAB1, AIF1, UBE2N, FLRT2, VILL, SMAD7, SFTPC, NLRP12, CNGA1, LBP, DAPK1, LAMC2, NF1, ST3GAL5, LECT2, USP14, GGT7, CSF3, ATP6V0A2, FFAR2, SHKBP1, MICALL1, MAP3K5, CASP6, PHKB, PDPK1, KNL1, MCRS1, PLK3, MYL10, RAB21, CTNNA1, CTDP1, ATF4, POLR2L, HILPDA, IL6ST, AGTR1, HFE, TFRC, VRK3, ADCYAP1, NUP153, IL10, RPS6KA5, BMPR1B, ARHGEF11, ANAPC13, TREM2, PLA2G4A, F2, EGR2, PDCL3, GIPC1, BRD4, TAF10, GATA2, RAD51AP1, PSMD9, CASP9, SLC18A2, EGFR, ANXA11, JAKMIP1, PPARA, SPEF2, CLIC2, G6PC2, NECAP1, PSMD11, RPL21, RAB14, HAAO, NEK10, ATP5F1E, SKI, TSC1, SLC5A5, NDST2, CNOT4, DLX1, TICAM1, PDZD7, MTCL1, NAPEPLD, GFM1, NUMA1, B3GAT3, TNFSF4, MPV17, GBF1, NETO1, ARHGEF2, PIP4K2C, ZP3, CBFB, TOMM20, PREX1, PACS1, MKS1, OXSR1, CHCHD2, ALDH8A1, AGT, DCC, NOX3, SLC40A1, GBA1, PGAM4, ENG, CD79A, NPM1, BMAL1, EMP2, CACNA1S, CARMIL2, SORBS3, MAP3K3, PTK2B, NFKBIA, SRA1, RLIM, PIP4P2, SIVA1, SRY, ADRB2, FUT7, PHF19, CHSY1, FIS1, CHRNA6, CHST1, BSX, CYP17A1, H1-5, ARSJ, PKD2, TBX1, PTH, HES1, PTPRZ1, CPT1A, STS, ZFYVE16, ZGPAT, PLA2G12B, UBC, MRPS9, ATCAY, CPEB1, KAT6B, GPER1, SOCS5, SLC10A1, RGPD3, LLGL1, LMO4, TBX3, YKT6, COQ4, HMGCR, NCBP1, FOXS1, CD40LG, TAF1, CDK5R1, SIRT1, DDB2, ALDH1A2, NTN4, TRERF1, GLI3, IDNK, CHPF2, NUTF2, FOXF1, EFNA5, OLFML2A, CAPN8, IZUMO1, JUNB, AMBRA1, NAPSA, IL20, CLDN20, NCK1, PPIL6, GRB2, DEFB126, LCN12, CPNE6, RHOG, GOLPH3L, OR10T2, IFT57, SORT1, PVR, FCGR1A, ADA2, CDH1, PPARGC1A, PRKAR2B, CHUK, TMEM88, PLK4, NT5E, IL15, RICTOR, PENK, NHERF1, ADA, LRRC17, PYDC1, PIK3CA, MAPK7, AK3, ZC3H12A, PSMB3, PIK3R5, PNPLA4, NLGN4X, COL5A3, GRP, ACSF3, RPL11, CCL21, BNIP3, DNAJA1, FGF9, WAPL, CTTN, NDUFA12, GHSR, P2RX4, CSPG4, VIM, PPP1R1A, GNG7, APEH, TFAP4, NEU2, CFDP1, CLU, IGF1, LDLRAP1, SMURF1, PDGFA, PRKG2, COPA, KNTC1, SRPX2, MYO6, NCOR2, EPB41L3, CREB3, COLEC12, PEX14, G6PC3, ZCRB1, PTPRA, RPS8, MGAT5B, FSCN1, RIMS2, LCN1, IPO7, SH3BP4, PRKAR1A, NFYC, AGTR2, ADCY9, SOHLH2, CYP2E1, AP2A2, LRRC10, DDIT3, ACSL3, RUNX2, FGF14, NR1H2, OPRM1, ATP6V1E1, PPIAL4C, TUBG1, PPIP5K2, GP1BA, PDE5A, PPP1R15A, ITGB2, TMEM64, PRKCA, LTBR, PTPRG, STIMATE, FLOT2, RCC2, SLC16A9, CLN8, GNL3L, NUP160, PYGO2, RPS6, ATP5MC1, GABRA5, CCL19, NXN, CXCR5, PSMB7, AR, TRIB3, HRAS, MAP2, CRTC3, KLHL21, SPIRE1, ATP6V0C, ECT2, FARP2, ATP2B2, ARRB1, CD55, CYP2W1, OAS3, PARL, NDUFB3, SHANK3, SUPT3H, ERFE, TINF2, CDKN2AIP, FGFR2, GEMIN7, JAK3, MAPK13, SYT3, APP, MPPE1, MRPL19, UCHL1, SCAMP2, COL4A4, TRIM63, RABGEF1, CTDNEP1, FMO1, AQP1, DLX5, CLOCK, RARA, STT3A, SERPINA12, CBL, TMEM184A, SLIRP, PARP1, GLIPR2, SNPH, PTGR2, PIN4, MCM2, ATP1A4, RUVBL2, TMED2, FCER1G, KDM5C, TBR1, FZD5, POU4F1, EGLN3, CASP8AP2, GTF2H1, PSMB2, MRPS22, RBBP4, BCL2L11, CDKN2A, TXNL1, TTC19, KIF13A, CHMP6, METAP1, TGFB1I1, NDUFS1, HAL, TYR, MYH7, ORC2, KIF4B, LAMA4, ANAPC5, SLC25A24, NLRP6, JAML, EIF3H, PPP2R5D, DAO, SPN, PLCB3, P4HB, CSF1R, FGF8, NAA11, H4C3, ATP2B4, CNOT11, ESRRA, CHMP5, MMP10, NOS1, CDC23, RDH12, UHRF1, FGFRL1, MRPL11, ATP5PF, ATP5F1A, FMO3, PSMB1, FHIT, MAN2A1, MINPP1, ADORA1, RSAD2, PARP3, CD44, TRIM17, NUSAP1, RBM25, ANKRD1, CDC25B, ERBB4, CD4, BTN3A1, AKAP14, AHCYL1, PLA2G4F, PDE2A, TACSTD2, FBXO39, WIPI2, BLNK, TOR1A, ANK3, SNCA, MALSU1, CYB5R3, EEF1E1, ECD, CLTA, FN1, TRIM56, TRAF6, BNIP3L, CADM1, POLR2B, MCOLN3, CLSTN2, NKX2-5, PSMA2, AHSG, CAMP, SLC2A5, BAMBI, LYPLA1, CD302, PHKG1, KRT15, XPA, PLCB1, CHRNA7, CTNNBIP1, ANGPT1, SLC10A7, RAB32, WNT10B, RORC, RBM22, CCNA2, FGF4, GNG8, GNAI3, DGUOK, TMEM130, AIDA, MYOG, OPHN1, CCR7, WNT11, GPI, GPLD1, DUT, HGF, ADRA1D, C1RL, CHMP1B, LITAF, INS, UGT1A8, POLR2C, SENP2, NGFR, HLA-E, CUL3, PXN, PCBP2, ADCY2, MSN, ANKRD17, C1QB, RPS21, THG1L, HTT, POLR2K, INPPL1, MYBPC3, LGALS1, ACAD9, WFS1, CCDC6, WNT5A, SLC2A2, DYNC2H1, NLN, CXCL9, DNAH10, SHC1, TARBP1, F5, NKAIN4, HLA-DQA2, PSME1, ETS1, STX4, CATSPER3, PDCL, ATP6V0A4, EPGN, KIF4A, COL6A6, ACP1, AP1G1, DYNC2I1, GADD45A, NCKAP1L, ATP1B2, SLC10A4, LILRB4, UTRN, SLC30A9, PDE4B, SLC34A2, TIE1, HSD3B7, PTH2, RPS12, MTUS2, NLK, LYN, TIRAP, CSNK1A1, CCNH, RANGAP1, SQSTM1, PPP1R13L, NPS, BANF1, TDO2, PSMB6, TPM1, KATNA1, DYNC2LI1, KCNH7, STC1, PTPN22, ARG1, SELE, TNFRSF8, DSCC1, PPP2R1A, TAS2R3, DDX6, GFM2, TRPM6, CLSTN3, JADE1, MAP2K2, H3C3, E2F8, WNT7A, ARF1, DNMBP, SCIN, H3C8, CDC26, ARF6, PICK1, BTBD17, CENPC, CHMP1A, ENO3, ACTA1, RGS21, HPCA, UCP3, ITGB1, ITGA6, SAE1, SEC24C, GIT1, PSMA4, INSR, CAMK2A, CSF2, DDX21, SELP, PC, SMURF2, CNGB1, CASQ1, POLR1E, PLXNB1, SCN8A, SLC44A2, FTSJ1, WNT2, FHIP1B, MELTF, ESX1, ADSS1, TRMT1, APOE, SATB2, ALDOC, BAIAP2, IRX3, CNOT1, CDKN1B, NDUFAF6, USP25, GSN, MED13, DEFB114, ERH, FOLR2, NLRP3, TNFSF14, UGT1A10, ACSL4, TCF21, TBK1, WRN, CAP2, CBR1, H4C8, TLR9, DLG4, PLXNA3, SCO1, PRKAR2A, IFNG, FGF3, RANGRF, CDKN1A, VAMP2, AMIGO3, STRA6, VAMP3, PPP1R16B, GAB2, CAPN10, CSNK2A1, RRAGD, PRKACG, HIF1A, NCAN, ARHGEF9, TAF11, CHRNA9, FZD10, YWHAE, PYDC2, MAP3K14, GAP43, FOXD4, LMBRD1, GAST, KCNC2, RAE1, PLN, GTF2B, IFNA13, SRGAP2, PRLR, MAP3K7, GUCA1B, WNT5B, MUC13, TAX1BP1, SP100, RGP1, MSH6, MAPK11, PROS1, GSR, ATP11B, HSPH1, TXNL4B, PCLO, CCL3, CXCR3, SDHC, NUP50, FUS, BRCA1, SLC29A1, PRDX1, IFNB1, GAPDHS, IL4R, DIAPH1, GNG3, ACACA, PTEN, NOBOX, KCND2, TLK2, EIF2AK3, SDHA, HOMER1, FAH, RAD51, USP33, CRCP, CERS3, ITGA8, IGFBP1, GSTO1, TUBA3C, SOX18, CPT1C, UBE2Z, STING1, MLYCD, SEMA5B, EDN3, RSPH1, PRKAR1B, S100A10, ABCC2, IL1B, TRIAP1, CHEK1, SLC38A10, CCT6A, DNMT3B, NR4A3, MZF1, UQCC2, RPS7, MXRA8, NTRK3, BUD13, KLKB1, TTC7A, HRG, RRM1, STAT6, CNDP2, PRKD1, EGLN1, F2RL1, HSD17B7, NT5C1B, ADRB1, RPS3, CAMK1, LGALS13, ANAPC4, ACADM, PFKL, DMRT1, NODAL, ANXA6, CYP19A1, NEURL1, PIGA, ATP7A, UBE2G1, ARRB2, CYP51A1, CHODL, ADIPOR1, KCNS2, REST, CATSPERD, GLRA2, CEBPE, TBC1D2, UMOD, CREBBP, AP1S2, ITCH, POLA1, HSPB1, EIF5A2, OVGP1, PDCD6, MAP4K1, KDM5B, NXPH3, STK11, B3GALT5, METTL3, MTSS1, PSMA5, SCRIB, PLXNB3, BCAS3, MTFR2, PER2, TCF7, PKD1, NOS2, DUSP22, CBX8, THAP11, PAFAH1B1, JUN, HDAC1, PLOD3, SLC20A2, CDX4, SULT4A1, NME2, NADSYN1, DRD1, TUSC3, KLLN, HSP90AA1, HSD17B1, P2RX1, GDF7, WDR43, SLC5A7, NANOS2, GANC, BRCA2, DMTN, PKHD1, FOXF2, LDB1, OPA1, SULT1B1, S1PR1, POLB, CRTAC1, RAB25, SMC5, JAG1, PPP2CA, PLD2, SIRT4, INCENP, VEGFA, GPR65, AFF4, CEBPG, CIMAP2, TNFAIP3, EXOSC6, MYPN, ECSIT, EYA2, SKP1, GABRA4, CHPF, PAWR, MIF, DICER1, SLC4A4, C4BPA, CD74, HNRNPA3, ATP1A2, CD36, DIAPH2, TESMIN, HNRNPA1, SLC15A3, CFL1, PLCD3, HSPA1A, POLD1, LIG3, FOXC2, CDK5RAP2, ID2, RAD17, SIX6, RAB5A, LSM1, PDYN, GPR149, ARL3, SRD5A2, HCLS1, NHP2, PECAM1, RBP4, PADI6, KLHL10, PMP2, FZD4, EPB41L5, SLC34A1, MYO3A, KIF3C, PER1, CPLANE1, MANBA, CADPS2, IRS2, HLA-DRB4, GTF2F2, DLG1, TPM2, CEP250, MOB2, CD22, APC, PRKACA, CYP11B2, CSTF1, CELSR1, AXIN2, STUB1, HMGB1, ELF5, ZDHHC16, EP400, GCG, DGKQ, UVRAG, PIK3CD, TARDBP, CCM2, COPS2, TP73, NPBWR2, HOXA1, PSMB4, SGCB, MEF2C, CHST2, HAND2, PRKAG1, SERPINE1, KCNK2, KCNAB1, NR4A2, ACVR2A, HNRNPH2, PDILT, SDC4, SLC2A4, SERPINE2, RRM2B, PCDHA2, CLDN23, POLE, S100A8, WDR45B, TCERG1, PTGDS, CNOT3, BBS4, IL18R1, SYN1, OR13F1, P2RX3, LHFPL5, GRK4, MMP13, HES6, STX1A, RNF207, COL9A1, PHKA1, CGAS, MLXIPL, TGFB2, MRPS17, HPSE, KIF5C, GGTA1, PRDM16, ZC3H12D, PSMD1, SMNDC1, AURKA, SMARCC1, BCKDK, DCT, CNTNAP1, ATRX, ITGB3, CTC1, WDR36, NNT, PSMD12, PIK3R6, CNN3, PINK1, MFSD2A, ADNP2, CYP4A11, CNOT8, HEXB, TAB3, MYO1C, KRTAP4-9, NEBL, POU1F1, ULBP1, IFNW1, SLC6A19, MAPK10, SPATA32, HYDIN, AP2A1, PALS1, RNF6, STXBP2, HDAC2, HLX, NRP1, KIF7, EPOR, KCNMB3, INPP5F, MARCKS, ACOD1, METTL2B, FMOD, SCYL2, MRPS18C, NDUFV1, ARPC5, OSBPL10, AVP, PLCE1, SLC16A5, CEACAM1, NOS3, ALKBH7, ERCC4, ARL2, PTAFR, PIK3CG, ARL8A, SAV1, BMP2, DAB2, ACAA1, SAMD4A, LRPPRC, DHX9, MBD4, ASPM, DKK1, CALCA, TDRD1, RPL35A, USP2, GSC, COL1A2, C1QTNF1, SAA4, FGF20, IL3, C1orf115, XPNPEP1, ATF2, SEMA7A, PPP2R5C, BAHCC1, SH3RF1, NT5C2, OCA2, TYW2, ABR, TFR2, ABHD3, SLC44A3, TERF2IP, PNPLA3, RPL17, COPZ2, GTF2F1, EP300, BRCC3, SERPINA1, NTHL1, INHBA, YWHAZ, CHPT1, DDR2, PHLPP1, TIGIT, PLEKHA1, ABCB6, ASPH, ANO10, NBN, BUD31, SEMA6C, AMPD3, PDGFB, DRD4, TBC1D17, PLOD1, ERCC3, RDX, EIF3F, NLRC5, UGT2A3, STMN3, RNF125, ATP5PB, MCHR1, PEX26, SRC, WNT8A, PKM, ERI3, HDAC7, HERC6, LATS1, INPP5E, CORO1A, CCNB1, PIK3R2, NOTCH2, ENDOD1, SRF, MAP2K7, KLRC4-KLRK1, ARID1A, MOGS, CRIPTO, LMOD2, PACSIN3, SAR1A, SLC17A7, WDR74, SLITRK1, CLCC1, PRCP, EDEM3, CHRM1, ATP1B3, TP53, SMPD3, CCT8, ST3GAL2, NOX4, SMPD4, GRIN2A, OLFM4, TBC1D20, RUSC1, KLRK1, SP3, SUPT5H, PDCD10, PDE6H, BRK1, GRIK5, CTSK, CAMK2D, INPP5B, TLR3, TMED9, CDK2, GUCA2B, MATN1, ASCL1, MYLK, SNRPE, TERT, RACK1, NEDD1, CLTC, NUP214, MMP3, MED1, QTRT2, MAPK1, AGER, RASGRP1, NPR1, SLC5A11, TEKT2, RPL7, NR1H4, NAIP, TWSG1, TBC1D14, SLC16A2, CSF2RB, TDRD12, RBM11, CRABP1, TNNC1, RAB3A, PLA2G2A, RETN, APOBEC3A, ATG16L1, UBXN8, GZMB, POLM, HNRNPU, RFC5, EXOSC2, CNIH1, NFATC2, AP3B1, PXYLP1, YWHAQ, GMPPA, CNGA2, CKM, RMI1, AQP9, GTF2A1L, PMAIP1, PAK2, THTPA, IFNA4, FLOT1, POT1, PIP5K1B, PML, GUCY1B1, GATA3, MED24, BEND6, RBM14, MPHOSPH10, KCNG4, PDZRN4, ZNF277, MAN2B2, PTPN1, HLA-DPB1, CHMP4C, ARF4, RAB36, RPS28, HAO2, CHD4, RPS27A, CTSV, CRHR2, PHC1, CCL14, WDR33, CNTROB, IRF1, RAD21L1, PRELID1, RASA1, MAGED1, CCR2, PIK3R1, PRKRIP1, HACD1, MT3, ACTN2, VDR, PDK4, H3C6, STX7, ASPA, TIMM17B, ATP1A1, JARID2, MYOD1, NAT9, CSTF2, LSM3, SCRN1, NRXN1, HOXB1, GABRB2, GDAP1, PFKM, MICAL1, PSPH, SOX11, SLC9A9, KIF20B, BSND, RAB43, SNAI1, CCND3, ALDOA, CALM1, FLNA, EPYC, ACER1, KCNAB3, MUCL1, MYO10, PDX1, NEDD4, EDN1, BEST3, SNAP23, DAB2IP, RPS2, PDCD2, EYA1, PTPN3, AHCYL2, NMU, TBL1X, ALOX5AP, SMAP1, NFIB, RPL4, LRRK2, DYNC2I2, SAA1, TRAPPC1, GPR37L1, MEIOB, SLC9A4, NUAK1, BMPR2, HEY2, SPATA22, APOBEC3G, TTC28, MAPK14, TRAF2, DNM1, PCNA, CALM3, DEDD, TOP2B, ABCC4, HECTD4, UBE2G2, ENPP3, SLCO6A1, COX8A, PTGER3, RNF168, PINX1, NAA50, RPIA, ZMYND11, BHLHE40, OAZ2, NAXD, PIK3C2A, FGA, APPL1, RNF182, PLA2G15, FGF10, MSI2, ARHGAP35, SKIC8, VAX1, NRGN, CLN3, SLC10A5, RNASE10, TMEM79, H3-4, SF3B1, RAB17, RNF8, CYP2C8, NR2F2, ATP6V0E2, VDAC1, CDC42, ADIPOQ, PRKAA2, SLC26A7, SCGB1A1, MFAP4, GRIP2, BBS2, ARPC1B, RFC2, SGSM2, ERBB2, MT1E, LUC7L3, CCNB1IP1, CLTRN, LRRC26, IKBKB, DPEP1, ZBTB46, RB1, APAF1, VASP, ELOVL3, PSMD10, LONRF2, VGF, DYNLRB1, APOA2, PTK6, H4C16, AGO2, GCNT2, SPI1, RBMY1F, CATSPERG, PLIN5, LIMD1, CLCN2, OXCT1, ANXA1, EGF, PVALB, RFTN1, RIPK1, MCFD2, CPLANE2, FXYD1, TXNDC12, SDR16C5, SI, CLIC5, PPP3R1, KDM1A, MYL5, TPR, XCL1, TMEM231, CCL11, RPE65, COL4A5, AQP10, OS9, CTNND1, SRGN, YAP1, CHRNB3, RGN, XRCC2, PPARG, BRMS1, H2AC14, NTRK1, BCAT2, NDUFA10, TRPC6, GP5, GJA1, OPN1LW, GABRR1, DHFR, MYO1D, RGS19, CACNG3, CASK, TOMM20L, LHCGR, TLR4, HEYL, ATP10A, APOO, LUM, PTGER4, CAV1, SFSWAP, PROP1, ARPC5L, CHRNB4, DBH, IMMP2L, ZSWIM2, ISL1, GTF2A2, SLC9A8, SIN3A, VEGFC, POU6F2, MEGF11, CWC22, CNR1, NCOA1, HSD17B12, ANGPTL4, RPS27, CACNA1C, SNRPC, HTR2A, TNR, IL7, SLC4A1, POLR2A, CCDC22, GSTM2, RALB, SPRR2B, FCN2, EXOSC9, GKN2, PSMB9, LIMS1, FZD3, H4C9, RPL9, CLASP1, ZMYND8, DERL3, NEK3, SGO2, MRPS28, LMOD3, SERPINF1, NOXRED1, ST8SIA2, H4C5, TNFAIP1, MUTYH, IL6, ZFHX3, SPON2, CAV2, AURKB, TRIM27, GET3, GPX1, IFT81, AHCY, TEX101, PLA2G12A, CXCL10, FPR2, GALR2, WNT4, CYP4F2, LRP6, TENT4B, VCAM1, CYTH1, EPHA4, KPNA7, TMOD1, GPM6A, AQP3, NDUFA7, AZGP1, CTNS, ESYT2, ICA1, SYNPO, SYTL2, H4C15, RAB7A, ROCK2, GCK, B4GALT4, LGALS9, ST6GAL1, IRF7, PANX1, OSR2, TIAM1, CD86, CCK, PTK7, AKT1, UCKL1, PROX1, CUBN, CAPG, G3BP1, DTWD2, DOC2B, KRAS, CAD, ATP6V1E2, TMX4, SLIT3, EPHB2, SYTL4, RGCC, SRSF11, SNX10, MRE11, OR10J5, NIPBL, MAPK8, GDF10, TSPAN33, DEFB134, HACD3, H2AC7, NR0B1, WWOX, TNF, OR2J1, SYNJ1, COQ5, AP3D1, SLC38A3, LCK, TSPO, RIMS1, CELF4, NAA40, EPAS1, RPSA, IL1R1, DDX3X, MYF6, ABL1, DENND5B, NOTCH3, CRYAB, DTNBP1, PSMA7, SLC24A3, C2CD3, KCNIP3, AHI1, MC1R, IRS1, USP19, RPS6KB1, UBE2I, SETD2, SYPL2, TRPC3, HDGF, MBNL1, TGFBR2, FUT8, RAPGEF3, FYN, SOS1, CDO1, CENPH, PSEN2, SLC36A4, ATG7, FNTA, SMPD2, USP32, BCL2, GAB1, HBD, HLA-DRA, SLC13A4, KMT2A, NOC2L, ITGA11, ABCB5, BIK, PRKAG2, KDM8, SYNE2, STRAP, KIR2DS5, CR2, SMAD4, TRRAP, MAPKAPK2, RPS19, ACO2, MSH2, ITGB6, DNAH7, KCNK10, GFRA4, RGPD8, SCNN1D, ALKBH1, TNIP2, MED12, PHPT1, VSIR, TMED10, FAM3C, CCND1, HMOX1, TMPRSS3, PAM, GHRL, KLHL41, VCAN, STXBP1, HNRNPK, SPAG6, FGF16, FCGR2B, XIAP, IGFBP5, MTMR3, PITX2, MTHFR, SUV39H2, NDUFAF2, P2RX7, CTNNBL1, ADPRM, PIGM, ZEB1, TLN1, LIN7B, NFKB1, SLC9A1, EIF3D, CRY1, CASP8, KLHL2, LRTOMT, ADD1, SYP, ALPL, EIF4E, OGT, UBE2Q1, GAL3ST3, SQLE, SPTLC3, TNRC6A, KRTAP12-4, PRDM15, FTCD, RIPK3, GPX7, COL4A1, PKP4, PRDM14, RARS2, MED21, PCSK9, UPF2, ATM, ECSCR, FGF23, DIRAS1, BBS5, SLC36A3, PTCH1, ETS2, SLC12A5, IRF4, GSK3B, ORMDL1, VAMP7, ILK, PSMD8, SLC38A11, SF3B5, UPK3A, NEFL, ADNP, ANKS1A, RPA1, PKN1, CD46, SNAP25, CASP3, MTOR, RELB, BAIAP2L1, WNK4, NEK1, PRKAA1, CYBA, REP15, GPR34, FKRP, SORBS1, ALDH2, COX7A1, CDK4, MAPK8IP3, FCRL2, EDNRA, LAMB1, PRAMEF19, PPP1R3D, PPP3CB, DOCK4, EEF2K, SYF2, PDIA5, CHD7, NRAS, ADRA2A, EXOC8, BMP6, WNT9B, PDE8A, SYT12, SAMHD1, NKX3-1, ADM2, GANAB, MOB1B, AK1, SMYD2, OR13G1, LRTM1, PDE7A, GOLGA7, NFATC4, MT1F, KCNJ2, RASSF2, PTGES3, ZFPM1, SPHK1, PLA2G2D, MRPL22, TSEN34, CBLN1, PPP2R3A, QDPR, NOL3, PTPN5, ADCY5, PARK7, HYCC1, KCNJ5, MCPH1, SACK1D, DRD3, CDK5RAP3, CENPQ, TNFSF13, NDUFA13, RNPEPL1, VTN, ASF1A, PRKCZ, MADCAM1, PIP5K1C, CEBPA, PTTG1IP, S100A9, GRN, ANK2, ARSD, MILR1, LDHAL6A, NRCAM, HAS1, MTMR1, GALNT4, RAP2B, RHOA, QTRT1, MAP3K4, POLR2F, APOBEC3C, RPS20, GTF2H5, TNFSF18, ARHGAP18, XBP1, RIPK2, BCL10, NAV1, H4C2, CD80, ASIC2, NHEJ1, CHD3, OR2A5, GTF2H3, ABI1, IFT122, PLLP, HAND1, FGF2, RNF34, TRPV3, RGS7, SYK, DDAH1, PDHA2, MT-CYB, THOC2, CNTRL, POLR3F, FCER1A, JPH3, BAD, LEF1, SCX, RNF5, ADAMTS9, DPM3, CALR, TOMM7, TRIM11, SLC5A9, GRID1, IFNA2, DNAAF2, IL36A, DEFA1B, DYNC1LI2, NUP88, BRSK1, SFRP5, TNFRSF17, DLGAP3, SORL1, ELAC1, HEXA, ERLIN1, SREBF1, HSPA1B, TXN2, KIT, IKZF2, CDK16, MPHOSPH9, TBC1D10C, NCKAP1, SORCS2, USP10, CYP1A2, DIPK2A, CDK5, HLA-DPA1, PSMD5, HDAC4, FKBP1B, PPBP, CD9, CDHR3, MPP1, UQCC3, RAC1, CA3, SLC7A9, NTSR1, FGB, OSM, COX6B1, MYOT, SLIT1, F2R, MATK, JSRP1, CSNK1D, PCSK4, MTMR4, ACTB, LHX2, VEGFB, IL22RA2, TAF4B, STRC, NLGN1, ATAD2, ATG5, FBXO11, GUCA2A, DAB1, PLA1A, EMILIN1, ITGA2, UGP2, SPINT1, KCNJ3, ZDHHC2, TMEM119, XPO4, SOX8, BTG2, CD300A, GATA4, IL2RA, NFATC1, NEU4, SLC22A7, FMN1, EVI5, ACOX1, TGFB3, LAMTOR4, CTCFL, SSTR1, IL23A, PDXK, HPGDS, PSMD13, ZPBP2, FKBP4, DNAJA3, CHMP2A, SPTAN1, SYTL3, WFDC2, ETHE1, H2BC14, GNAI1, ACKR3, LTF, COL28A1, SPRR2G, SLC1A3, MMP7, TUBGCP2, VPS13A, EDA, DSP, TAS2R38, ENO2, PSMD4, BSCL2, RPL27A, EIF2B4, RNF121, OTX1, SAXO1, HDAC3, NDFIP1, SDCCAG8, DHX32, ANXA3, FRS2, ASZ1, H2AB1, CXADR, AANAT, ACTN3, PYCARD, CPLX1, QSOX1, RHOB, SLC25A11, PTGS2, TAB2, GPD1L, FAN1
Column: pone.0200003.s006.txt--ENO3

Paper: PMC6049916 (part 2 of 145)
